Paper: PMC13734019
Gene lists read by software from the paper's tables and supplementary files (Rummagene). Names were converted to human gene symbols, whatever the organism studied; row order is not kept.

Column: v1.xml-Table_4-A3
Genes (6): APOBEC3B APOBEC3C APOBEC3D APOBEC3F APOBEC3G APOBEC3H
